Paper: PMC8076675
Source: Rummagene, which extracts columns of genes from supplementary tables. Genes are given as human symbols even where the study used another organism, and not in the table's order.

Column: fmed-08-548212.nxml--Unnamed_1
Caption: Nevertheless, we did observe several interesting proteins as potential disease-associated proteins (**Table 1**)  Selected potential disease-associated proteins only detected in the current studyGene symbolHIST1H3AHIST1H2BBH3F3AHIST1H2AAHIST3H3INSSERPINB3ATP6AP2POSTN
Genes (9): H3C1 SERPINB3 INS H3-3A H3-4 H2AC1 POSTN ATP6AP2 H2BC3

Column: Data_Sheet_1.xlsx-S3-List_of_proteins_that_are_not_detected_by_previous_urine_proteome_studies_using_2D_LC_or_comparable_approaches
Caption: database searching with the MSGF+ algorithm, we identified a total of ~28,000 unique peptides (**Supplementary Table 1**)  Click here for additional data file
Genes (337): ITGB4 PAMR1 GINM1 NRG4 F13A1 BTNL8 CBX3 CPQ FCN1 CD209 CHIT1 MT1F CD44 CD34 PLGLB1 FGFR1 SYNCRIP SLC44A4 TMSB4X DMBT1 BPIFB2 NEBL SPPL2A APMAP HLA-DQB1 COL11A2 H6PD CD300LF C16orf54 HLA-DPB1 RWDD1 RTN4 LAMC3 EMC10 CAMK2G PRRT2 MYL1 RCSD1 CRLF1 RNF115 ALDH1L1 UQCRH AKAP12 COL2A1 APOL1 YBX3 PLVAP SSBP1 PADI2 ABRACL COL9A1 YWHAZ SCG2 ANKMY1 C1orf159 GPLD1 MYH7 CBX1 TTN COL6A2 OVGP1 TCTN3 ENPP5 CASQ1 SGCE CDV3 VIM C1S TMPRSS13 SERPINB3 TMEM182 LTF GKN1 PRRG2 SLC8A3 NRG3 ARL6IP5 INHBE LALBA KCNAB2 TGOLN2 PRADC1 TREML1 EMILIN2 FLNB NCR3LG1 ADISSP CD46 ERVMER34-1 ADIRF CD36 HUWE1 COLEC10 KREMEN1 HOOK3 EFCAB14 SRPX MYH1 RPA1 SRSF3 SRP68 CTSC CD164 SYNE1 BIN1 C4A MMP17 MT1B LAMP3 SPTAN1 COL3A1 PLXNC1 CYBB TPM1 AOC1 LSM2 KRT19 CDSN VPS18 ISM2 IL4R THBS3 MASP1 IL36RN ITGB1 PECAM1 INS MT3 HBB CFH MYLK INS-IGF2 SVEP1 SCG3 PDE3A RHBDF1 KRT17 MIEN1 TXNDC12 AGER ATRN CRCT1 HYAL1 SCN1B EDNRB BGLAP MZB1 ATP6AP2 TMEFF2 LGALS9B POSTN FGR DGCR2 HNRNPD DPH3 VPS35 TIGIT HLA-DQA2 HAVCR2 UNC13D PRAM1 DEFA4 ABCA8 PTPRC SLIT1 ITIH5 CHRDL1 AXIN2 ATF6B INF2 OSTM1 IGF1 BPI FN1 PAPLN AGR3 PPIAL4A H3-3A PLIN2 FABP6 CDC25A UBE2V1 EGFR NT5E RRBP1 LDHAL6A PRSS1 APP ENDOU POU4F2 MINK1 IGFLR1 KLK8 CD84 NRXN2 HJV CNPY3 MVB12A ADAM8 DNER GALNT18 PGA3 GPR37 INHBA RBP1 CD109 PGA5 PPP6R1 LYPD6B MUC1 COL1A1 HCLS1 PPP3R1 CEACAM4 TXNDC15 SNRPE NDRG2 NPDC1 COL4A6 LDHAL6B PCSK7 FNDC4 CCL14 COL1A2 CTSK NPPA HLA-DPA1 COL18A1 GAS7 TXNRD1 PTPA CSTF2 AIF1 CR2 MATN4 TNXB HEPACAM2 PARM1 FBLN1 FCGR2C COL5A2 HMGN2 CREB3L2 NFASC BPIFB1 GSTO2 SCNN1G PRH1 PLAUR CYTL1 OGFOD3 SIRPA CLEC7A MASP2 CLMP SUPT16H CALCB F2RL1 DYSF MUC5B IGLL5 HNRNPH3 MT1HL1 IFI16 ITGB6 KRT8 PDGFRL MATN3 CHCHD10 SMOC2 BIN2 TGFBI PRNP CYBA DNPH1 AJAP1 REG3A CD163L1 LOXL4 SLC2A14 H2BC3 VNN2 H2AC1 PPT2 GFAP CRIP1 H3-4 AK2 APOB ME2 SYCN GFRA1 GGACT TNFRSF10C PCMT1 MOG LAMTOR5 CD302 OR1Q1 TNFRSF4 SNAP29 CXCL8 SPAG9 STMN1 PLXDC1 IL7R C1orf56 FXYD4 PTPN13 BTF3 ENO1 NAXE HSPA9 SERPINA3 CNTNAP3B SERPINA1 FGFR2 MUC5AC SCAMP3 C4B EIF3G FASN MSLN TPM4 APOBR SQSTM1 H1-1 PLEK H3C1 SERPING1 VEGFA SEZ6L SHISA6 ATXN2L FABP7 HMCN2 TMPO

Column: Data_Sheet_1.xlsx-S4-Supplementary_Table_S4
Caption: database searching with the MSGF+ algorithm, we identified a total of ~28,000 unique peptides (**Supplementary Table 1**)  Click here for additional data file
Genes (143): CDH2 CLEC7A PRNP CDH1 CD248 CD55 FCER2 PVR FZD9 CSF1R DPP4 ITGB1 KIR2DS1 CD81 CD160 IL1R2 MRC2 ANPEP JAG1 TNFRSF1B FGFR2 LAMP3 LAMP1 ITGB4 LAIR2 ADAM10 FGFR1 CD177 SLC4A1 IL2RB LAMP2 TNFSF13 THY1 CD99 CLEC9A ALCAM BSG CD68 CD302 PROM1 TNFRSF4 FZD4 NGFR CD93 IGSF8 CD14 BTLA THBD F11R SIGLEC1 MRC1 FCGR3B CD44 CD300LF IL7R HAVCR2 ABCB1 PTPRC IL4R SEMA7A PTPRJ ICAM1 PDCD1LG2 CEACAM5 CD36 GGT1 CD27 CD33 ENPEP SLAMF1 CD38 PECAM1 PLXNC1 CD200 GP5 FGFR4 CR1 ITGB2 SELL PLAUR KLRK1 CD276 CD40 TNFRSF1A TNFRSF10C CD209 BCAM TNFSF13B CD74 PI16 CD109 SDC1 MME TNFRSF21 CD163 IGF2R SIRPG NT5E IGLL1 CD7 SIRPB1 CD58 FCRL1 CD34 CEACAM6 ADAM8 CDH5 CD84 IL6ST NRP1 IL6R TNFRSF8 TNFRSF17 KIT PTGFRN ITGB3 LIFR TNFRSF11A TNFRSF12A MCAM CD46 JAM2 VCAM1 CR2 KDR BST1 NCAM1 CD164 TLR2 ICAM2 TNFRSF14 ICOSLG CLEC10A CD9 CD320 LRP1 FGFR3 MUC1 CEACAM8 L1CAM CD59 LAIR1 ACE

Column: Data_Sheet_1.xlsx-S5-Supplementary_Table_S5; Data_Sheet_1.xlsx-S6-Supplementary_Table_S6
Caption: database searching with the MSGF+ algorithm, we identified a total of ~28,000 unique peptides (**Supplementary Table 1**)  Click here for additional data file
Genes (343): GP5 CSPG4 KLK3 SERPINB4 GSN HP SFRP4 PDIA3 YWHAZ NAGLU NGFR RTN4 FASN KRT1 PRTN3 B4GALT1 CDH13 IGFBP2 APOC2 HSP90AA1 FGFR2 ACTR3 F11R STAB2 GC FOLR1 CRYAB SERPINA3 PSMA2 DLK1 CKB HRAS SERPIND1 TLN1 MEP1A COMT FGB FCN2 HAMP CST6 LTF WFDC2 CDH6 IL4R EPCAM F5 LGALS1 HGD CHI3L1 ANTXR1 IL2RA IGF1 RNASE3 IDH1 ANXA3 CLTRN CSF1R TNFRSF1A APP CCN5 PARK7 ALCAM CFB PRDX6 YWHAE IGFBP3 SMR3B BCAM AGT C3 B2M LYZ MIF CD40 MYH9 COL3A1 CLU CTSC FGFR1 TPM1 MSLN VWF GPD1 SST RNASE2 CST3 CEACAM1 NOTCH3 AFM IGF2 NPEPPS NOTCH1 C9 FABP5 ANPEP CXCL12 HSPA5 PIGR ALDOA IGFBP5 PLAUR TYMP STC1 PGC S100A6 ABCB1 PLIN2 HLA-A NAP1L4 FABP4 EPHB2 CDH3 IL2RB PLG PDGFB CSTB CD44 IL1RN EPHX2 HSPB1 FCER2 DDR1 ARHGDIB SDC1 OPCML CD14 GAPDH PFN1 FGA CFH AGER HAVCR2 CEACAM6 HSPA8 MMP9 POMC CD276 COL18A1 LGALS3BP FABP3 FLRT2 NCAM1 HSPA4 ARG1 GNAS NAPSA GPNMB PRDX5 FABP2 S100A9 TFF3 PLAU FLNA UGDH COL1A1 KLK13 SPP1 CLSTN1 APOH AK1 EZR LCN1 LYVE1 MUC1 IL6R APOA4 LCP1 FLNC MME SELENOF GPC3 ALDH1A1 F12 RHOC ACTG1 SERPINC1 ANXA1 TNC KLK11 ACY1 DECR1 AHSG CDH11 BMPR2 SLPI SPARCL1 PROM1 HPX GPRC5C PRDX3 FBLN1 S100A7 LRP2 MPO ASAH1 S100P S100A4 HSPG2 ITIH5 CA2 APOA1 COMP TPM3 CD7 MCAM COL4A5 RARRES1 OLR1 APOA2 SERPINA1 THBS4 THBS1 MYLK ANXA5 TTR CHGA HSPA1L APOD CTSD SHBG FLNB RAP1B SERPINA5 CALCA SOD2 PRDX1 APCS FZD4 ALB FKBP1A NT5C LPA DSC2 A1BG CRISP3 S100A8 SOD1 MMP7 VTN DDC GSTP1 TNFRSF1B TF KRT17 THY1 FN1 CD33 RBP4 ADM SCUBE2 GAA ELANE ARHGDIA PSCA CDH1 MASP2 IL6ST CETP ANG GPI TGFBR1 BSG LCAT LDHB CALR SERPINB13 ENO1 LDLR PIP PECAM1 CD160 CD9 FTL AMBP PEBP1 GSTM3 MMP2 SLIT2 AZGP1 F7 LDHA L1CAM PDCD1LG2 ORM1 CP APOB GDF15 VGF PSAP CAMP APOC1 TIMP2 CTTN UPK2 YWHAG CAT PTGDS DEFB1 TPI1 ACE TIMP1 LGALS3 ENG GSTO1 GGT1 CD27 LCN2 CCN1 LAP3 VIM CSF1 CDH2 F2 SCARB2 GPX3 SFN TXN ADAM9 PTPRG SCGB1A1 ICAM1 VCAM1 S100A12 ACP3 HPGD SERPINB3 RETN SPINK5 SPINT2 FABP1 SLC28A1 LAMA5 GOLM1 PKM COL4A1 EGF AHCY VCL THBD RDX APOE PDGFRB NUCB1

Column: Data_Sheet_1.xlsx-S6-Unnamed_5
Caption: database searching with the MSGF+ algorithm, we identified a total of ~28,000 unique peptides (**Supplementary Table 1**)  Click here for additional data file
Genes (347): HP ANPEP VTN DDR1 BCAM B2M APOH IL1RN F5 EPHX2 CTTN ENO1 VCL NGFR CCN1 CST6 IL6ST SERPINA5 GC GPI PSMA2 LGALS3BP CRISP3 NPEPPS LTF PARK7 PDIA3 HSPB1 HSPA1B APOD CHI3L1 YWHAG FZD4 RBP4 RETN SLIT2 CDH11 PLAUR AHCY PDGFB SERPIND1 LAMA5 LDHB F2 RNASE2 NUCB1 DLK1 SERPINC1 MPO WFDC2 GPRC5C FOLR1 VCAM1 TPM1 SFRP4 AFM SDC1 ACTR3 TPM3 DSC2 GSTO1 PTGDS CALR HPX PRDX5 APCS MUC1 ACY1 CEACAM6 FCER2 EPHB2 EZR PLIN2 CSTB S100A7 CLSTN1 FLNA CDH2 S100P PRDX3 FGFR1 COMP ALCAM KRT1 IL2RA CST3 CDH1 PRTN3 HLA-A LDLR FGFR2 APOA4 A1BG ALB FBLN1 TIMP2 PSAP TTR ASAH1 ENG PDGFRB AMBP THY1 CA2 TGFBR1 HAMP DECR1 RDX AHSG S100A6 COL1A1 SERPINA1 PIGR DEFB1 CAMP ACP3 PROM1 EPCAM LDHA DDC LPA CD160 PLAU MMP2 HSPA1L LRP2 HRAS IL6R FCN2 AMY1C RNASE3 PLG IL2RB UPK2 ACE GOLM1 CD14 PEBP1 ARHGDIB OPCML LCAT FGA CP PSCA SPP1 HSPA4 TF ARG1 COL3A1 GDF15 NOTCH3 FABP5 STC1 COL4A5 MCAM CHGA GAPDH CSF1R IGFBP2 S100A4 SPINT2 F7 GPX3 CD7 CLU FASN LYZ S100A8 SFN THBD CD40 MSLN GPNMB SMR3B CLTRN SOD1 F11R HBA2 FLRT2 LGALS3 HGD CCN5 S100A12 AK1 TLN1 FLNB VWF CSPG4 ORM1 ANG CDH6 AGER LYVE1 GNAS RHOC TNC GGT1 SPINK5 CXCL12 TIMP1 APOA2 NAP1L4 NCAM1 SERPINA3 CFH ABCB1 BMPR2 THBS1 PRDX1 PKM ACTG1 NOTCH1 NT5C APP MASP2 VIM LCP1 SOD2 SLPI MYH9 VGF B4GALT1 MME COL4A1 KLK13 FKBP1A HSPA8 PGC YWHAE ANXA3 CRYAB SCGB1A1 APOE HSP90AA1 MEP1A TPI1 LGALS1 IGF1 ALDOA IGFBP3 SERPINB3 MYLK C9 CD44 APOC2 IL4R GPD1 GSTM3 APOB CTSC KLK11 THBS4 S100A9 CTSD SCUBE2 NAPSA CEACAM1 HSPG2 CAT MIF TMSB10 GP5 SHBG CD33 ICAM1 SELENOF PIP SLC28A1 PDCD1LG2 F12 CSF1 CETP ITIH5 ADM FLNC MMP7 POMC CD9 ANTXR1 RARRES1 KLK3 L1CAM SERPINB4 CALCA LAP3 IDH1 MMP9 CFB IGF2 NAGLU SST GAA TXN EGF RAP1B CKB COMT SPARCL1 ANXA5 UGDH OLR1 APOA1 STAB2 FABP2 FN1 HSPA5 SCARB2 AZGP1 LCN2 SERPINB13 LCN1 TNFRSF1A TFF3 ADAM9 BSG GSTP1 ARHGDIA TYMP KRT17 RTN4 FGB AGT PRDX6 ALDH1A1 FABP4 ELANE CD276 FABP1 TNFRSF1B HAVCR2 IGFBP5 CD27 FTL PECAM1 C3 PTPRG YWHAZ APOC1 GPC3 COL18A1 CDH13 HPGD ANXA1 GSN PFN1 FABP3 CDH3
